Paper: PMC7681976
Gene lists read by software from the paper's tables and supplementary files (Rummagene). Names were converted to human gene symbols, whatever the organism studied; row order is not kept.

Column: 13018_2020_Article_2054.nxml--Pedicle
Caption: The perforation directions of the misplaced pedicle screws are shown in Table **3**  Perforation directions of 15 misplaced pedicle screwsC3C4C5C6C7Total
Genes (5): C5 C7 C6 C4A C3
